Paper: PMC13513789
Gene lists read by software from the paper's tables and supplementary files (Rummagene). Names were converted to human gene symbols, whatever the organism studied; row order is not kept.

Column: v1.xml-Table_4-Target_Gene_of_JUND
Genes (20): CSDE1 ARID5B CAD ZNF3 PREPL ATP11C RBPJ NUFIP1 RFC4 POLDIP3 BUB1B E2F7 POU2F1 CDC7 POLR2M SUPT16H RTKN2 NOC3L GPR108 HIF1A

Column: v1.xml-Table_4-Target_Gene_of_TFAP2A
Genes (20): NUFIP1 TOP2A ERLEC1 NUAK1 COL4A2 POLR2M CEP55 USP1 WDHD1 PSIP1 ACTL6A NCOA6 PRSS35 CDCA2 RRN3 SRSF1 NAV2 GALC RFC4 DNMT1
